Gene lists read by software from the paper's tables and supplementary files (Rummagene). Names were converted to human gene symbols, whatever the organism studied; row order is not kept.

Genes (14): SDHB, ATM, BARD1, BRCA1, MSH2, PALB2, BLM, BRCA2, WT1, CHEK2, NBN, CDKN2A, MUTYH, MLH1
Column: mmc1.xlsx-Suppl_Table_2-Unnamed_1

Genes (135): RUNX1, PDGFRA, VHL, FANCG, SUFU, TSC2, SDHAF2, CHEK2, BUB1B, BMPR1A, SMAD3, SDHA, FANCA, RECQL4, SDHD, DICER1, BLM, XRCC2, CTNNA1, XPC, TERT, NBN, ARID2, CDC73, ERCC2, NRAS, PTEN, NTHL1, ERCC5, NF2, DIS3L2, MRE11, CDKN1B, RB1, MEN1, MSH3, RAD51C, CASR, MSH2, SPINK1, RAD51, ARID1A, CDKN2A, CBL, NF1, RAD51B, FLCN, ERCC3, TGFBR1, AXIN2, ARID1B, BARD1, SMAD4, ATR, PRKAR1A, RHBDF2, WRN, TGFBR2, PTCH1, SDHC, RAD51D, MLH1, PAX5, SDHB, MITF, FANCF, RABL3, POLE, JAK2, GREM1, FANCM, EPCAM, ALK, TP53, FANCI, CDKN1C, COL7A1, KIT, ERCC1, AIP, ATRX, FH, GPC3, GATA2, HRAS, POT1, EXT2, POLH, SMARCB1, MUTYH, FANCC, BAP1, CPA1, HOXB13, EGFR, CHEK1, RET, PHOX2B, APC, BRIP1, XPA, FANCD2, PRSS1, ABRAXAS1, CEBPA, MET, MSH6, BRCA1, SMARCA4, WT1, SMARCE1, RECQL, PALB2, FANCL, ERCC4, CDK12, TMEM127, TSC1, CDK4, BRCA2, RAD54L, RAD50, SLX4, ATM, CYLD, EXT1, POLD1, KRAS, STK11, CDH1, MAX, PMS2, FANCE, FANCB, DDB2
Column: mmc1.xlsx-Suppl_Table_3-Supplementary_Table_3_Selected_genes_and_PGVs_per_gene_over_different_studies

Paper: PMC12836536
